Source: Rummagene, which extracts columns of genes from supplementary tables. Genes are given as human symbols even where the study used another organism, and not in the table's order.

Genes (18): ABL1 ARFIP1 DCLK1 DNAJB11 EGFR FAM193A HEATR5A KLF6 LDAH MIB1 SLC23A2 SLIT2 TASOR TFCP2 TNS3 UBXN7 VPS13D XPO1
Column: 41598_2021_86134_MOESM2_ESM.docx-0-Gene_names
Caption: and have the potential to be exploited in understanding, detecting and treating COVID-19. Top **2**  Supplementary Information 2

Genes (20): CDK7 CEMIP2 CFLAR CNOT6L CTPS1 DNAH5 EIPR1 GTF3C2 IRAK2 LIMS3 NBAS NUP155 NUP98 PLIN2 RELB RNMT SERPINB9 SLC11A2 YES1 ZCCHC17
Column: 41598_2021_86134_MOESM2_ESM.docx-1-Gene_names
Caption: and have the potential to be exploited in understanding, detecting and treating COVID-19. Top **2**  Supplementary Information 2

Genes (15): FOXA2 H2AC16 H2AC20 H2BC21 HAND1 ISLR2 LRRC27 MYO5B OR5M11 RGS7BP SPATA31E1 ST6GALNAC5 TMEM221 TMEM79 TRANK1
Column: 41598_2021_86134_MOESM2_ESM.docx-4-Gene_Symbol
Caption: and have the potential to be exploited in understanding, detecting and treating COVID-19. Top **2**  Supplementary Information 2

Genes (15): CCR9 CD274 CSF2 CTPS1 FFAR3 FZD6 IL1B IRAK2 MS4A12 NBN NFKBID PEX5L RNF144B SEC14L2 USP36
Column: 41598_2021_86134_MOESM2_ESM.docx-5-Gene_Symbol
Caption: and have the potential to be exploited in understanding, detecting and treating COVID-19. Top **2**  Supplementary Information 2

Paper: PMC8041881
